Paper: PMC13802442
Gene lists read by software from the paper's tables and supplementary files (Rummagene). Names were converted to human gene symbols, whatever the organism studied; row order is not kept.

Column: v1.xml-Table_3-Gene
Genes (7): NRAS, TERT, KIT, PTEN, ATRX, NF1, BRAF
